Gene lists read by software from the paper's tables and supplementary files (Rummagene). Names were converted to human gene symbols, whatever the organism studied; row order is not kept.

Genes (11): RTP5 KRT6C CD3G CALML5 SPRR2E SACK1C TGM3 CAMSAP3 KRTDAP ZNF750 NLRP6
Column: 12920_2021_Article_923.nxml--Gene
Caption: DEGs were further screened using LR to obtain 11 feature DEGs: ZNF750, NLRP6, transglutaminase **3**  List of important prognostic feature DEGs screened by Logit modelZNF750NLRP6TGM3KRTDAPCAMSAP3KRT6CCALML5SPRR2ECD3GRTP5FAM83C

Paper: PMC8022370
